Paper: PMC13501701
Source: Rummagene, which extracts columns of genes from supplementary tables. Genes are given as human symbols even where the study used another organism, and not in the table's order.

Column: 12931_2026_3853_MOESM6_ESM.xlsx-GWAS_Credible_Sets-Unnamed_11
Genes (5): CHRNA3, CHRNA5, DYSF, HYKK, PSMA4
